Paper: PMC6054420
Gene lists read by software from the paper's tables and supplementary files (Rummagene). Names were converted to human gene symbols, whatever the organism studied; row order is not kept.

Column: pone.0200685.s006.docx-0-gene_symbol
Caption: analyses (S4 Table), and 36 considering the regions detected with the windows-based Fst analysis (**S5 Table**)  Gene list ±200Kb far from the windows considered for the Fst windows based approach.(DOCX)  Click here for additional data file
Genes (18): NR5A2 NCALD KIF14 C1orf53 PTPRC ANKRD46 GPR25 DENND1B CAMSAP2 ZNF706 PABPC1 GRHL2 SNX31 NEK7 YWHAZ LHX9 DDX59 ATP6V1G3

Column: pone.0200685.s005.docx-0-gene_symbol
Caption: 80 genes, 44 detected with considering the consensus SNPs of the singles SNPs analyses (**S4 Table**)  Gene list ±1Mb far from the SNPs that are consensus in all the single SNPs analyses.The three consecutive SNP on chromosome 9 were considered as a cluster.(DOCX)  Click here for additional data file
Genes (36): LYRM7 GFI1B PRRC2B RAPGEF1 IL4 PDLIM4 AK8 GTF3C5 IL3 NTNG2 BARHL1 GBGT1 FNIP1 CFAP77 COL5A1 RXRA P4HA2 IL13 SETX IRF1 SLC22A5 TTF1 PPP1R26 SLC22A4 KIF3A IL5 CEL GTF3C4 MED27 CSF2 OLFM1 CCNI2 CDC42SE2 SPACA9 TSC1 MRPS2
